Paper: PMC10304582
Source: Rummagene, which extracts columns of genes from supplementary tables. Genes are given as human symbols even where the study used another organism, and not in the table's order.

Column: proteomes-11-00020.pdf-2-Unnamed_1
Genes (10): CBL, MST1R, GRB2, EGFR, STAM2, MAPK14, MAPK1, MET, HGS, SHC1

Column: proteomes-11-00020.pdf-3-Gene
Genes (8): SOS1, PIK3CA, PIK3CB, PLCG1, PIK3R2, PDGFRA, PIK3R1, PTPN11

Column: proteomes-11-00020.pdf-4-Gene
Genes (13): PIK3CA, PIK3R1, SOS1, PDGFRA, SHC1, PIK3R2, PTPN11, NCK2, PIK3CB, CBL, ARHGEF6, PLCG1, PAK1
